Paper: PMC11835965
Gene lists read by software from the paper's tables and supplementary files (Rummagene). Names were converted to human gene symbols, whatever the organism studied; row order is not kept.

Column: Data_Sheet_1.docx-4-
Genes (5): MOB1B, DCLK3, NUBP1, CHEK2, ANAPC10

Column: Data_Sheet_1.docx-5-eggNOG_1
Genes (8): TTK, SMC1A, CDC25B, RPTOR, ANAPC10, WDR74, AURKA, BIRC6
